Source: Rummagene, which extracts columns of genes from supplementary tables. Genes are given as human symbols even where the study used another organism, and not in the table's order.

Genes (41): ATP5F1B, ATP5F1D, ATP5PO, BICD2, C18orf63, C6orf132, CD99, CEP41, CLTA, COQ7, CPNE1, CTSB, DHRS4, EFNB1, ETV6, GLT8D2, GSTK1, HBG2, HCCS, HSD17B10, HSPE1, KGD4, LCMT1, NPC1, PID1, PNPT1, PPL, PRP4K, RAPH1, RPS19, RPS21, S100P, SPAG1, TACSTD2, TGFBRAP1, UBQLN2, UBXN7, USP48, VAMP5, VPS41, ZBTB14
Column: mmc2.xlsx-Suppl_Table_4-Unnamed_1

Genes (6): CLTA, COQ7, CTSB, HSD17B10, RPS21, VAMP5
Column: mmc2.xlsx-Suppl_Table_5-Unnamed_1

Paper: PMC13587812
